Paper: PMC6738410
Gene lists read by software from the paper's tables and supplementary files (Rummagene). Names were converted to human gene symbols, whatever the organism studied; row order is not kept.

Column: aging-11-102173-s003.xlsx-DNAmLTL_addgene_addmQTL-Unnamed_7
Caption: Methods. Strikingly, 51 out of the 140 CpGs markers were known cis-mQTL (hypergeometric p=2.6E-15, **Supplementary Data 1**)
Genes (90): AKT3 ANGPTL6 ANKRD11 ANKS1B ARAF ARHGAP23 BAG6 BCOR CALN1 CCDC102B CCND3 CDC42 CEACAM16 CEP170B CLDN25 CMIP COL6A1 CRIM1 DGKI DHRS3 DIPK1A DNTT DPF1 ELOVL2 FAM193B FEZ1 FREM1 HAPLN4 HIVEP3 HLA-B HSPA5 IFT22 IQCE IQSEC3 IRF8 KPTN LCN8 LIPF MCF2L MKLN1 MPIG6B MTURN NALF2 NCAPG NEFM NFE2L3 NPTX2 NRM OTUD7A PACRG PARD6G PAX2 PCDHB12 PCDHB16 PCDHB6 PCDHGA1 PCDHGA4 PDCD1LG2 PNRC1 PRDM7 PRKCZ PRMT2 PTPRN2 RALGDS RETREG1 RORC RPL37A SERINC5 SHC2 SIRAL2 SLAMF1 SLC39A5 SLITRK2 SRRM3 SRSF2 SV2C SYTL2 TCF3 TLL2 TMPRSS3 TNNT3 TPI1 TPST1 TRIM6-TRIM34 TRIM8 TSNARE1 YPEL3 ZBTB7B ZBTB7C ZFYVE28
